Paper: PMC11873604
Gene lists read by software from the paper's tables and supplementary files (Rummagene). Names were converted to human gene symbols, whatever the organism studied; row order is not kept.

Column: fonc-15-1535091.nxml-Table_1-Attributes
Genes (7): PRUNE2 FOLH1 HPN NETO2 AR KLK3 GSTM3
